Paper: PMC12751652
Gene lists read by software from the paper's tables and supplementary files (Rummagene). Names were converted to human gene symbols, whatever the organism studied; row order is not kept.

Column: 11658_2025_Article_829.nxml-Table_1-Gene
Genes (5): SLC25A25 SLC25A19 ABCA9 SLC25A15 SLC25A39

Column: 11658_2025_829_MOESM1_ESM.xls-Sheet1-Table_S1_Differentially_Expressed_MCs_in_HCC
Genes (19): SLC25A12 SLC25A20 MPV17 ROMO1 ABCA9 SFXN2 SLC25A19 ABCD1 MPC1 SLC25A15 SLC25A29 SLC25A47 SLC25A35 SLC25A39 ABCD3 MICU3 UCP1 SLC25A25 SFXN1

Column: 11658_2025_829_MOESM2_ESM.xls-Sheet1-Table_S2_The_prognostic_MCs_in_HCC
Genes (24): SLC25A42 SLC25A5 SLC25A39 MPV17 MTCH1 MCU SLC25A51 SLC25A24 SLC25A43 SLC25A22 SLC25A3 SLC25A13 SLC25A40 SLC25A14 VDAC2 ABCA9 SFXN3 STARD7 SLC25A19 SLC25A41 SLC25A15 ABCB6 VDAC1 SLC25A25
